Paper: PMC9086854
Source: Rummagene, which extracts columns of genes from supplementary tables. Genes are given as human symbols even where the study used another organism, and not in the table's order.

Column: Table_2.xlsx-Sheet1-symbol; Table_2.xlsx-Sheet2-symbol
Caption: A total of 6,086 proteins were identified, of which 637 proteins were differentially expressed (**Table S2**)  Click here for additional data file
Genes (629): ACAA1 ACADM ACOT8 ACOX1 ACOX3 ACSS2 ACTA2 ACTR2 ACTR3B ADAM10 ADAM8 ADAMTS1 ADGRG6 ADI1 ADO AFAP1L2 AFG2A AFG3L2 AFP AFTPH AGAP3 AGO2 AHDC1 AHNAK2 AIFM2 AKAP17A AKR1B1 AKR1C1 AKR1C3 AKT1 ALDH2 ALOX15 ANAPC1 ANKHD1 ANKRD16 ANKRD24 ANKRD36 ANTXR1 AOX1 AP2A2 AP3M2 APBB1IP APOC3 APOOL APPL2 ARAF ARFGEF2 ARHGAP12 ARHGAP27 ARHGDIB ARL6IP5 ARMCX1 ASH2L ASS1 ATE1 ATP1A1 ATP1B1 ATP2B4 ATP2C1 ATP5F1D ATP5MF ATP5PD ATP6AP2 ATP6V1F ATP6V1G1 B3GALT4 BAG6 BBS7 BCR BIRC6 BLVRB BOP1 BPTF BTNL2 C2orf69 C6orf120 C6orf47 C9orf78 CBX6 CCDC137 CCDC175 CCDC59 CCDC88A CCN2 CCNA2 CCS CD59 CD63 CD68 CD74 CD9 CDC20 CDC26 CDCA8 CDCP1 CENPF CFDP1 CHCHD4 CHST9 CHURC1 CKAP5 CLIC3 COG8 COMMD2 COMMD8 CORO7 COX17 COXFA4L3 CPD CPNE1 CPSF2 CRAT CRIP2 CRYZL1 CSF2RA CSRP2 CSTB CTH CTSD DBN1 DBNL DCAF1 DCAF13 DCUN1D5 DDX39A DDX55 DECR1 DHCR24 DHCR7 DHRS4 DHRS7B DHRS7C DIAPH2 DIDO1 DIMT1 DIP2B DMAC2 DNAH8 DNAJA1 DNAJB4 DNAJC7 DNMBP DNPEP DNPH1 DOCK5 DOHH DPY19L4 DPYS DVL2 EDIL3 EEA1 EEFSEC EIF2A EIF3E EIF4G3 ELAPOR1 ELP2 ELP4 EML2 ENDOD1 EPB41L2 EPHX1 ERCC2 ERCC6L ETFA EXOC2 EXOC4 EXOC7 EXOSC8 EZH2 F10 FABP1 FAM107B FAM114A1 FAM50B FANCM FARSA FBXO22 FGA FHOD1 FLAD1 FLOT1 FN1 FNBP1 FSCN1 FUBP1 FZD6 FZD7 G6PD GABARAP GALNT2 GARIN2 GATD1 GATD3 GBP1 GC GCC2 GCK GFM1 GFPT2 GGPS1 GHDC GID8 GINS2 GINS4 GLT8D1 GLTP GMPR GNA11 GNAI3 GNB4 GNE GNPDA1 GPHRB GRSF1 GSN GSTZ1 GTF2H1 GTF3C1 H2BC1 HABP2 HAUS4 HBE1 HBS1L HCK HDHD2 HEATR9 HEBP2 HERC5 HK2 HLA-A HLA-C HLA-DPB1 HLA-DRB1 HLA-E HMBS HMGA2 HMGCL HNRNPL HOOK3 HRG HS1BP3 HSDL2 HSPA5 HSPB1 HSPB8 HTRA1 HTRA2 HUWE1 ICMT IDH3G IGF2BP2 IGF2R INTS1 INTS4 IPO4 IPO8 IQSEC2 IRF2BP2 ISOC2 ITGA2 ITGA3 ITGAV ITIH1 ITIH4 ITM2B ITPK1 ITPR3 ITSN1 KBTBD3 KCTD14 KEAP1 KGD4 KIAA1217 KIF11 KIF15 KIF1C KIF20A KPNA1 KREMEN2 KRT1 KRT10 KRT2 KRT73 KRT79 KRT85 KRT9 KYNU L3HYPDH LAMA3 LAMB1 LAMC2 LAMP1 LAMTOR3 LAPTM5 LARP4 LENG1 LGALS3 LIN54 LIPI LITAF LMAN2 LMCD1 LOC102724197 LRP12 LRRC20 LRRC49 LRRFIP2 LSM14B LSS LTF LUC7L LUZP1 MAGI1 MAN2B1 MAP7D3 MARCHF5 MARK1 MARK3 MCAM MCM2 MCM5 MED10 MED12 MED17 MED20 MED28 MEMO1 METAP2 METTL13 METTL14 MFGE8 MICA MICALL1 MID1 MINPP1 MIOS MISP MIX23 MMP1 MOCS2 MOCS3 MPHOSPH10 MROH6 MRPL17 MRPL43 MRPS15 MRPS28 MRPS31 MSMO1 MTCL2 MTIF2 MTX2 MTX3 MVP MXRA8 MYO15A NAA25 NABP2 NAPG NCAPD2 NCBP1 NDE1 NDRG1 NDUFA3 NDUFA7 NDUFB1 NDUFS2 NECAP2 NEDD4L NEXN NFIC NHLRC2 NNMT NOC2L NOD1 NOL7 NOP53 NPTN NQO2 NRP1 NSMCE3 NT5C2 NT5DC3 NTRK3 NUCB2 NUDT3 NUDT9 NUP214 NUP54 OGFR OR10X1 OR5AC2 ORC2 OSBPL11 OSBPL9 OSTC OTUD4 OTULIN P4HA1 PAAF1 PAIP2 PANK3 PARD6B PCLO PCM1 PDCD2L PDF PDIA4 PDS5A PHF6 PHGDH PHKG2 PIEZO2 PIK3R2 PIP4P1 PIP4P2 PIWIL1 PJA2 PKMYT1 PLAUR PLCB3 PLCH1 PLD3 PLGRKT PLPBP PLXNB2 PM20D2 POLR1B POLR1E POLR2E PPARD PPIF PPIL3 PPP1R37 PPP4R3A PPT1 PRDX5 PRKAB1 PRKCA PRKRA PRP4K PRPSAP2 PSMG1 PTBP3 PTK2 PTPN12 PTX3 PURB RAB22A RAB23 RAB29 RAB3GAP2 RAB5B RAB8A RAB9A RABL3 RAD21 RAP2B RAP2C RAVER1 RBCK1 RBM25 RBM7 RCC2 REEP5 RELA RELL1 RETREG3 REXO4 RFC2 RFC4 RFWD3 RGL2 RGS19 RIOK2 RLIG1 RMDN3 RNASEH2A RNF14 RNF149 RNF20 RNF214 RNF40 RNGTT RO60 ROBO3 RPIA RPP40 RPS6KA1 RPS6KA4 RRAS RRM2 RXRB S100A2 S100A4 SAA2 SAMM50 SAPCD2 SART3 SCFD2 SCYL2 SDAD1 SEC23A SEMA5B SEPTIN6 SERPINB4 SERPINF2 SETD2 SF3B6 SGMS1 SGPL1 SHISA2 SLC16A7 SLC25A10 SLC25A32 SLC30A1 SLC38A2 SLC4A7 SLC52A2 SLC6A5 SLK SMAD4 SMAP2 SMARCD2 SMC1A SMG6 SMNDC1 SMU1 SNIP1 SNX15 SNX8 SPANXB1 SPART SPDL1 SPRYD7 SRM SRP72 SRPK1 SRSF4 SSR4 ST6GAL2 STAM STAU2 STK3 STK4 STON2 STX10 STX5 STXBP1 SUGT1 SUN2 SYN1 SYNGR2 SYNJ2 TASOR TBC1D23 TBK1 TBL2 TDP2 TDRD7 TELO2 TEX261 TFCP2 TFPI2 THEMIS THUMPD1 TICRR TIMM17A TIPRL TLE3 TM9SF3 TMED4 TMEM11 TMEM179B TMEM214 TMEM43 TMEM59 TMSB4X TNFRSF10A TNFRSF1A TNNI2 TP53 TRAF2 TRAPPC13 TRAPPC4 TRRAP TSC1 TSFM TSLIG1 TSPAN4 TSPOAP1 TSR1 TSSK4 TTC27 TTN TUBGCP2 TXNL4A UAP1 UAP1L1 UBA5 UBAC2 UBE2H UBE2M UBE2S UBXN1 UGCG UGT1A9 UHRF1 USP24 UTP18 UTP20 VAMP7 VAMP8 VAPB VARS1 VCPIP1 VIPAS39 VN1R5 VPS4B WBP11 WDR26 WIPI2 YBX3 YKT6 ZC3H15 ZFP91 ZNF512 ZNF593
